Paper: PMC8931072
Source: Rummagene, which extracts columns of genes from supplementary tables. Genes are given as human symbols even where the study used another organism, and not in the table's order.

Column: 41598_2022_Article_8572.nxml--Predicted_functions
Caption: metabolism. In the adipose tissue of KC L-RFI steers, 4 up-regulated genes (DLK1, LEPR, TLR**5**)  Predicted function of differentially expressed (DE) genes in subcutaneous adipose tissue of involved in the predicted lipid metabolic function using IPAConcentration of triacylglycerol(KC)LEPRTLR5PDK4ACLYCIDEAG0S2LDLRMFSD2ASERPINE1SREBF1
Genes (10): ACLY, TLR5, SERPINE1, LEPR, CIDEA, LDLR, MFSD2A, G0S2, PDK4, SREBF1

Column: 41598_2022_8572_MOESM3_ESM.xls-DE_gene-Unnamed_3
Caption: between H-RFI and L-RFI groups for ANG, CHAR and KC steers, respectively (Supplementary Table **S1**)  Supplementary Information 3
Genes (42): PDPN, PTHLH, SMPD3, BMP7, THBD, HPCAL4, MYB, FHOD3, FAM180A, HAS2, ACKR2, TH, GFPT2, PSD3, ITGA11, LGR5, SFRP4, TIAM1, NGEF, PI16, RASSF5, TPSB2, FCRL5, CPAMD8, EPHB2, PM20D1, ADGRG2, CFB, CXCL14, ROR1, NTS, WNT2, PHLDB3, PLAU, TNFAIP6, HDC, HTRA3, AP3B2, TEX26, GPRC5A, SYCP3, PERP

Column: 41598_2022_8572_MOESM3_ESM.xls-DE_gene-Unnamed_9
Caption: between H-RFI and L-RFI groups for ANG, CHAR and KC steers, respectively (Supplementary Table **S1**)  Supplementary Information 3
Genes (33): SMPD3, SCUBE1, VWA2, KCNMB1, SIRPB1, ACTA2, COL4A5, PRG4, MPZ, ART4, ABCA1, ODAD2, ATG10, CAMP, DES, CA4, NFASC, ASB4, THBS2, NKD2, CALN1, PLAU, PRX, ADAMTS4, STX11, FGFR2, IRAG1, HOGA1, ASGR1, FAM13C, TPM2, ACTG2, PIM1

Column: 41598_2022_8572_MOESM3_ESM.xls-DE_gene-Unnamed_15
Caption: between H-RFI and L-RFI groups for ANG, CHAR and KC steers, respectively (Supplementary Table **S1**)  Supplementary Information 3
Genes (156): HAS1, DUSP4, ETFBKMT, SREBF1, CCIN, ULBP3, DUOXA2, ZMAT1, ALPK2, DOT1L, LRRC55, G0S2, GOLGA7B, TTR, FOSL1, KLHL4, OTOGL, CCRL2, WNK4, ZNF84, SLC2A1, TF, SGK2, TM7SF2, WIPF3, SLC20A1, UPP1, SLC35E4, ZFAND2A, LEPR, KCNA5, TUBB4B, KLF16, SLC25A25, CD1E, PUSL1, PTPRH, CFH, DLK1, AACS, ADAMTS14, GREB1, SLC10A6, CLEC10A, ZNF324, METRNL, SMPD3, SLC28A1, SOST, ZSCAN12, TNFRSF12A, FREM1, CHST13, RFX2, YDJC, TEAD4, TMEM266, CYB5D2, CNTN3, DDX51, AMPD3, SLCO4A1, GNAT1, FAM13A, TUBB6, TTN, PPAN, SCUBE3, CXXC5, SLC25A22, RHPN2, CHRNA1, ITGA5, FZD9, HPGD, CITED2, PAPPA, SERPINE1, KCNT2, ZSCAN31, AEN, FSTL3, MT1A, URB2, DUOX2, LVRN, BDH1, PRDM6, PDK4, ARMCX2, TEX26, ALX3, NDNF, ALPK3, CXCL8, VWCE, SERTAD1, HSD17B11, GLP2R, LRG1, CIDEA, SARDH, NFATC2, MAPK8IP1, ASRGL1, PIPOX, TNFSF10, PPRC1, NEB, OLFM1, ACVR1C, RRP9, LDLR, SCN3A, ATP12A, ZWINT, ARL6, SLC7A1, ENPP5, SDC4, ACLY, PLCH2, OCLN, CAMKK1, ARC, RASL11A, LSS, GALNT15, ZDBF2, PROX1, METTL4, PRUNE2, RELN, ZNF17, TMEM132E, CBARP, MFSD2A, UTP4, RGS16, SMG9, GPRC5A, SCN11A, IDO1, LIN9, CYP26B1, SQLE, ERRFI1, COL13A1, SESN1, RPGRIP1, CFAP91, BEND3, TLR5, KIAA1755, SYNJ2, KCNK5
